Paper: PMC10618926
Source: Rummagene, which extracts columns of genes from supplementary tables. Genes are given as human symbols even where the study used another organism, and not in the table's order.

Column: ol-26-06-14092.nxml--5_Gene
Caption: were detected in this assay, including NAB2-STAT6 and STAT6-NAB2 fusion genes (Fig. 5 and **Table I**)  Details of the 6 candidate fusion genes detected in this assaySTAT6NAB2KMT2AMIPOL1BRAFACLY
Genes (6): CEP89, DGKB, NAB2, NTN1, STAT6, TOP3A

Column: ol-26-06-14092.nxml--3_Gene
Caption: were detected in this assay, including NAB2-STAT6 and STAT6-NAB2 fusion genes (Fig. 5 and **Table I**)  Details of the 6 candidate fusion genes detected in this assaySTAT6NAB2KMT2AMIPOL1BRAFACLY
Genes (6): ACLY, BRAF, KMT2A, MIPOL1, NAB2, STAT6
